Paper: PMC11176056
Gene lists read by software from the paper's tables and supplementary files (Rummagene). Names were converted to human gene symbols, whatever the organism studied; row order is not kept.

Column: 41380_2023_2387_MOESM1_ESM.docx-0-CSF_Marker
Genes (8): TREM2, C3, C4A, AXL, MIF, CCL2, CHI3L1, CRP
